Paper: PMC3817404 (part 2 of 2)
Source: Rummagene, which extracts columns of genes from supplementary tables. Genes are given as human symbols even where the study used another organism, and not in the table's order.

Column: msb201354-s6.xlsx-RAW_data-Unnamed_80; msb201354-s5.xlsx-PTTG1validation-human_gene
Caption: Supplementary Table 5
Genes (265): ABAT, ACKR3, ACP1, ACTL6B, ACTR5, ADAM7, ADAP2, ADAT2, ADRB3, AGK, AKAP8L, AKIRIN1, AKNA, ALMS1, ANAPC10, ANAPC2, ANKMY1, ANXA7, APOC3, ARF5, ARL5B, ATP2B1, AURKA, AURKB, AXL, B2M, B3GNT4, BMAL2, BRD10, BUB1B, CAD, CAMK1G, CASP3, CD55, CDC23, CDC37L1, CDK2, CDK5RAP2, CDKL4, CEBPG, CENPC, CENPU, CEP170, CEP85, CER1, CHAF1A, CIDEC, CILK1, CLEC4C, CNOT6L, CNPY4, COL25A1, COL4A1, COPZ1, CREBBP, CRYAB, CSE1L, CSK, CSNK1A1, CSNK2B, CXCL12, CYP27C1, DCAF17, DCAKD, DCLRE1A, DCTN1, DDB1, DHFR, DLC1, DNAJC12, DPP9, DSTN, DYRK2, EDN1, EFCAB13, ENSA, EPX, ERCC4, ESPL1, EZR, F2RL2, F7, FASTKD4, FBXW2, FBXW7, FOXF1, FOXRED2, FSHR, FURIN, FUT9, FXYD1, GCLC, GDF7, GIT2, GNA15, GNAS, GPER1, GPR162, GPR52, GPRC6A, GRPR, GTF3C4, HACD3, HAND2, HBP1, HECTD3, HELLS, HLA-DQB1, HLX, HOXA13, HOXC9, HS3ST4, IBTK, IFIH1, IFT57, IL13, IL2, INS, KIAA0319L, KIF19, KISS1R, KLF6, KPNA3, KPNA6, KRTAP13-4, LILRA3, LIN54, LRRC25, LRRC55, LTK, LUC7L3, MAP6, MARK2, MC4R, MCM2, MDC1, MELK, METTL2A, MMP16, MOB1B, MRGPRX1, MSH2, MTCP1, MTMR6, MYL5, MYO3B, NAPG, NFIL3, NFYC, NPR2, NT5M, NUDT4, NUMA1, OR10A5, OR1A1, OR1D2, OR2H1, OR2W1, OR3A1, OR4K17, OR51V1, OR52B6, OR5V1, OTOGL, OVCH1, OXTR, PA2G4, PAFAH1B3, PALMD, PARN, PBX3, PCDHGB2, PCK1, PCLAF, PCNX2, PIGN, PIWIL4, PLEK2, PLEKHH1, PLPP3, PLSCR4, POLH, POLM, POLR1G, POLR3K, PPM1D, PPM1M, PPP1R15A, PPP2R2A, PRKCB, PRR5, PSMA2, PSMA3, PSMB2, PSMB3, PSMC2, PSMD1, PSMD3, PTRH1, RAB3GAP2, RAB4B, REG3G, RFTN1, RGS11, RHOQ, RPS27A, RPS3, RRM1, RXFP1, S1PR5, SGCA, SHC4, SLC25A18, SLC25A6, SLC35A2, SLC36A1, SMC2, SNW1, SNX22, SOX10, SREK1, SRGN, SRSF6, SS18, ST6GALNAC3, STAG3, STEAP3, STIL, STK3, STX4, TAS2R3, TCF20, TFR2, THBD, TMEM209, TMEM33, TOX2, TRAF6, TREX2, TRIM15, TRIM24, TRIP6, TRPC4AP, TSPAN33, TTC31, TUBB, TUBB3, TXNDC11, UBAP2L, UBB, UBE2Q1, UBR4, URI1, USP7, VCP, VEZF1, VWCE, WRN, XIAP, XIRP2, ZBTB48, ZNF142, ZNF165, ZNF358, ZNF560

Column: msb201354-s8.xlsx-interactions_with_evidences-Interactor_B
Caption: Supplementary Table 7
Genes (256): ACTR5, ADAM10, AKR1B1, ALDH3B1, ALMS1, ANAPC10, ANAPC4, AP1G1, AQR, ATXN7L1, B2M, BCAS2, BICD2, BLOC1S1, BMAL2, BOP1, BRAF, BRD10, BRD9, BRIX1, CAMK1G, CARS2, CASP3, CCT7, CD83, CDC23, CDC25C, CDC37L1, CDC42BPA, CDC42EP5, CDK12, CDK2, CDK5RAP2, CEBPD, CEP85, CFB, CILK1, CLIP4, CLK2, COCH, CORT, CREBBP, CSNK2B, CWC22, CYB5R3, DCAF17, DCTN1, DDR1, DDX23, DHFR, DIRAS3, DNAJB9, DNM2, DOCK3, DTYMK, DUS3L, EEF1A2, EIF4A1, EIF4E3, ELK4, EME2, ENO2, ESPL1, EZR, FANCD2, FANCG, FBH1, FBXL6, FBXW7, FNTB, FOXF1, FXYD1, GCN1, GEN1, GPER1, GSK3A, GSTCD, GTPBP8, H1-5, H2AC13, H2BC14, HAGHL, HEATR6, HES5, HES6, HKDC1, HOXD4, HSPA5, IDH2, IFIH1, INO80, IREB2, IRS1, JMJD4, KDM5B, KISS1R, KLF16, KMT2E, KPNA6, LLGL2, LMLN, LTA4H, LTK, LUC7L3, MAP2K1, MAP3K1, MAP3K6, MAPRE1, MBP, MDFI, MED31, METAP2, MFHAS1, MMS22L, MORF4L2, MPC2, MTNR1A, MXD1, MYO3B, NAB1, NAPA, NDUFA13, NEDD8, NHEJ1, NONO, NOTCH1, NT5M, NUMA1, NUP93, NUP98, NXF1, NXT2, ODAD1, OPRL1, OSBP2, PANK2, PBX3, PCNA, PCNX2, PEX13, PFDN6, PIGB, PIGN, PIK3CB, PKMYT1, PKNOX1, PLEK2, PLK1, PLPP3, PNPLA4, POLD1, POLD2, POLM, POLR2L, POLR3K, POU3F3, PPP2CB, PRDX3, PRPF3, PRPF31, PSMA3, PSMB2, PSMB5, PSMB6, PSMD1, PSMD3, PTPA, PTPN13, PXN, RAB9A, RAD23B, RAD51, RAD52, RAMP1, RASSF2, RFC1, RFTN1, RILPL2, RNFT1, RPA1, RPL14, RPL17, RPL18A, RPL23A, RPL35, RPL37, RPL7, RPS14, RPS16, RPS19, RPS27A, RPS3, RREB1, SAMD4B, SF3A2, SFPQ, SGPP1, SLC25A6, SLC36A1, SLC9A8, SNRNP200, SNRPA1, SNRPD2, SNRPF, SNW1, SOCS1, SREK1, ST8SIA6, STIL, STK32A, SUPT5H, SURF4, SUV39H1, SVIL, TAF1, TAF6, TBC1D8, TFB1M, TFDP1, THBD, THOC1, TIMELESS, TMEM209, TONSL, TOP1, TOPBP1, TRAF6, TREX2, TRIM15, TRIM24, TRIM8, TTC27, TTC31, TUBA1A, TXNDC11, UBAP2L, UBE2D1, USP1, USP10, VCP, VPS25, VWCE, WASHC5, WDR48, WRN, XIAP, YME1L1, YWHAE, ZBTB48, ZC3H13, ZNF142, ZNF17, ZNF181, ZNF358, ZNF496, ZNF764

Column: msb201354-s5.xlsx-KRASvalidation-human_gene
Caption: Supplementary Table 4
Genes (135): ADAM10, ANAPC10, ASTL, ATXN3, BCAS2, BST2, CA1, CACNA2D3, CCT3, CD83, CELA1, CHCHD2, CLUL1, COCH, COL24A1, COLGALT2, CTDNEP1, CWC22, DIRAS3, DTYMK, DYDC2, EIF6, FANCD2OS, FGF7, FSD1L, GPC6, GSTM1, H3-3B, HAPSTR1, HKDC1, HSPA5, ID1, JAG2, JMJD4, KDM5B, KHDRBS2, KICS2, KIF18A, KMT2E, KRTAP3-2, LCE1B, LMLN, LMO7, LTA4H, MAGEC3, MAP2K1, MARCHF3, MCM2, MDC1, MFHAS1, MMP23B, MOGAT1, MTNR1A, MUCL3, NAB1, NAPA, NFE2L3, NHEJ1, NMBR, NONO, NOXRED1, NUP98, NXF1, NXT2, ODAD1, P2RY4, P4HA3, PIGB, PLK1, PNPLA4, POC5, POLR2K, PPP2CB, PRPF3, PRPF31, PSMB5, PSMC2, RAP2C, RBBP8, RILPL2, RNFT1, ROCK1, RPL12, RPL17, RPL18A, RPL23A, RPL35, RPL37, RPL4, RPS15A, RPS19, RPS26, RPS3, RTL10, SERP1, SFPQ, SGIP1, SLC17A9, SLC9A8, SLITRK2, SNAPC3, SNRPD2, SNRPF, SNRPN, STK32A, SUB1, SVIL, SYT16, TAF1, TBC1D8, TEAD4, TEX11, TEX15, THOC1, TTC27, VWA5A, YY1, ZC3H15, ZFP37, ZFP82, ZNF124, ZNF136, ZNF154, ZNF202, ZNF263, ZNF337, ZNF442, ZNF45, ZNF606, ZNF620, ZNF623, ZNF764, ZNF80, ZNF83, ZNF90

Column: msb201354-s10.xlsx-Profile_by_isogenic_lines-gene-name
Caption: Supplementary Table 9
Genes (397): AASS, ABAT, ABCC4, ABHD11, ACTL6B, ADAM11, ADAM32, AKAP6, AMH, APRT, AQP12A, ARHGEF1, ARL4D, ARPC3, ARX, ATMIN, ATP5MG, ATP6V1B2, ATP7B, B3GAT3, BCL9L, BEGAIN, BEND6, BGLAP, BICD2, BMP7, BOP1, BRF2, BRSK2, BTN1A1, C1GALT1, C1QC, CALHM3, CALU, CAPN3, CARHSP1, CARS2, CCND2, CD38, CDC42EP5, CDCP2, CDK2AP2, CDKN2D, CDNF, CDT1, CEACAM4, CEBPD, CEBPE, CEBPG, CELF4, CERS2, CHD1L, CHERP, CHRM1, CHRNA4, CHST14, CIC, CLEC5A, CLINT1, CLIP3, CLPB, CLSTN2, CLU, COL3A1, COL4A1, COL6A2, COPB1, COPZ1, COX8C, CPPED1, CR1, CTAG2, CTSG, CTU1, CUX1, CUX2, CX3CR1, CYB5R3, CYP1A1, CYP26C1, CYP46A1, DAXX, DCTN2, DCXR, DENND1B, DHCR7, DHH, DKK3, DNASE1L2, DPRX, DRD4, DUOXA2, DUSP16, DUSP7, DUX4, EDA, EFCAB14, EFNA2, EIF1AX, EIF3B, EIF4A1, ELOB, EPHA2, ERAL1, ERH, ESRRB, FAM3B, FAU, FBXO17, FCMR, FDX1, FEV, FFAR1, FIS1, FOXN4, FOXQ1, FTSJ3, FZD7, GALNT15, GCKR, GDF7, GEMIN5, GGA2, GHRHR, GHRL, GLIS1, GPAM, GPBAR1, GPER1, GPR162, GPX4, GRIN1, GRK1, GTF2F1, GTF3C4, GTF3C5, GTPBP8, H1-6, HAAO, HBD, HBP1, HEATR6, HES2, HEY2, HGFAC, HIVEP3, HM13, HOXC12, HRAS, HRH1, HSPB2, HTR2B, HTR6, IFIH1, IGSF6, IL11, IL26, IL4R, ILKAP, IRS1, KCNA7, KCNE1, KCNG4, KCNK6, KCNQ1, KIF19, KLF2, KREMEN2, KRT10, KRT36, KRTAP13-4, LAP3, LBX1, LDHC, LEFTY1, LETM2, LGALS12, LIG1, LILRB3, LLGL2, LRRC8A, LTK, MAD2L1BP, MAFA, MAK, MAL, MASP2, MED14, MESP2, MGAT1, MLLT6, MMEL1, MNX1, MOB3B, MOB3C, MPO, MRGPRX2, MRPS12, MTG2, MUCL1, MXD1, MYBPH, MYH9, MYO3B, MYO9A, NDN, NDUFA13, NDUFB7, NDUFS7, NINJ2, NKX2-3, NMNAT3, NOL3, NPAS2, NPFFR1, NR2F6, NRTN, NSUN5, NT5C, NUDT8, OGFOD1, OPRL1, OR2H1, OR4D9, OR52B6, OVOL2, OXTR, P2RX2, PA2G4, PACSIN3, PAQR6, PARN, PBX3, PCDH1, PCDHGA9, PCDHGC5, PCP4, PDE9A, PELI3, PEX16, PFN1, PIEZO2, PIGZ, PITPNM2, PITRM1, PKMYT1, PLAAT4, PLD3, PLPP3, PLPP4, PMPCA, PNLIPRP2, PNMT, POLM, POLR2I, POLR3K, POU3F3, PPP1CA, PPP1R7, PROCR, PROKR1, PRPF38A, PRSS33, PSMB2, PSMB4, PSMD12, PSMD2, PTGER1, RAB5A, RAD21, RANGRF, RAPGEFL1, RASL10A, RASSF2, RBBP7, RBFOX2, RBM10, RCE1, RFTN1, RHBDL1, RHO, RHOB, RHOF, RHOG, RHOH, RPA1, RPL13, RPL37A, RPLP0, RPP25, RPRD1A, RPS11, RPS18, RPS21, RSPO3, RXFP3, SCAP, SCARF2, SCRG1, SDHC, SF3A2, SFTPC, SFTPD, SGCZ, SIX3, SIX5, SLC12A2, SLC25A6, SLC26A1, SLC26A6, SLC34A3, SLC35C1, SLC36A1, SLC38A9, SLC47A2, SLC4A8, SLC6A12, SLTM, SMU1, SMUG1, SNAI1, SNRNP200, SOD3, SOWAHC, SOX10, SOX15, SPATA9, SPINK4, SPON1, SRCAP, SRPK3, SRSF2, SRSF6, ST8SIA6, STAB2, STAG2, STIL, STK3, STS, STX12, SUOX, SUV39H1, SYT1, SYTL5, TAF10, TAF8, TAMALIN, TAS2R38, TBX10, TCF7, TEX19, TFCP2L1, TFEB, THBD, TLE5, TNFRSF14, TOMM70, TPD52L1, TRADD, TRAF6, TRIM24, TRIP6, TRMT6, TTC31, TTC7A, TUBA1A, TWIST1, TXNDC11, UBAP2L, UBASH3B, UBE2D1, UBE2H, UFD1, USP44, USP5, UTS2R, WASHC5, WFDC8, WNT7B, WRAP53, YME1L1, ZBP1, ZBTB41, ZCWPW1, ZFP42, ZFPM1, ZFR, ZIC3, ZNF296, ZNF317, ZNF34, ZNF473, ZNF574, ZNF746, ZNF785, ZUP1, ZWINT

Column: msb201354-s10.xlsx-Profile_from_non-isogenic_lines-GeneName
Caption: Supplementary Table 9
Genes (1056): ABCC2, ABCG4, ABCG5, ABHD1, ABHD17A, ABHD4, ABRAXAS2, ACACA, ACAP1, ACER1, ACP2, ACRV1, ACSL6, ACTA1, ACTBL2, ACTRT2, ACVR1B, ACVR2B, ACVRL1, ACYP1, ADAMTS19, ADAMTS6, ADAT3, ADGRA3, ADGRB3, ADGRE1, ADGRE3, ADH1A, ADRA2C, ADRB1, AGER, AKAP1, AKAP17A, AKAP3, AKT1, ALOX5AP, AMACR, ANKRD27, ANO2, ANP32D, ANXA9, AP4M1, AP5Z1, APBA2, APEX1, AQP5, ARAP1, ARC, ARCN1, ARHGEF15, ARHGEF3, ARMC7, ARMCX2, ARPC1B, ARPC5L, ARX, ASB12, ASCL2, ASH1L, ASTN2, ATG16L2, ATP10D, ATP1A3, ATP5F1E, ATP6V0B, ATP6V0C, AUP1, BAIAP2L1, BARHL1, BATF, BAX, BCL3, BCOR, BDH1, BEGAIN, BEND5, BEST1, BHLHA15, BIRC5, BIRC6, BLK, BLTP3A, BMAL2, BMP5, BOK, BOP1, BTNL2, BTNL3, C2, C4A, C5AR2, CA5B, CABP1, CACNA1G, CAD, CALR3, CAPN15, CAPN5, CARD9, CASP8, CAT, CATSPER4, CAV2, CBX2, CBX7, CCDC110, CCDC17, CCDC183, CCDC25, CCDC82, CCL11, CCL17, CCNA1, CCNB3, CCNE2, CCNI, CCT6A, CD14, CD37, CD44, CD8A, CDC37, CDC42EP1, CDH4, CDH6, CDK15, CDK17, CDK18, CDK2AP1, CDK5R2, CDKL1, CDKN2B, CDV3, CDY2A, CEBPD, CELF5, CEP164, CEP250, CFHR3, CFHR4, CHI3L1, CHI3L2, CHRM1, CHRNA6, CHRNE, CHST8, CIP2A, CITED4, CLDN14, CLDN5, CLEC1A, CLEC2D, CLEC4A, CLEC4G, CLP1, CLYBL, CMA1, CNN2, CNPY4, CNTN6, COG4, COG8, COL26A1, COL4A4, COL6A5, COL7A1, COPB1, COPS9, CORIN, CORO1A, CORO6, CPA4, CPA5, CPNE2, CPSF1, CRABP1, CRACR2A, CREBZF, CREM, CRISP3, CRLF1, CROCC, CRYBB2, CS, CSF3, CSK, CSRP1, CSTA, CTAG1B, CTBP1, CTF1, CUEDC2, CXCL14, CXCL8, CXCR1, CXCR4, CYB561D1, CYP2W1, DALRD3, DAP, DCP2, DCXR, DDX3X, DDX42, DDX47, DEAF1, DEFB104A, DEFB126, DFFA, DFFB, DGCR6L, DGKG, DHX34, DIO2, DIP2C, DIS3L, DKK4, DLG5, DLGAP5, DMRT1, DMRTC2, DNAAF1, DNAH11, DNAJB2, DNAJC12, DNAJC15, DNAJC16, DNASE1L2, DNMT3L, DNTTIP2, DOCK4, DPM2, DPM3, DPYD, DPYSL3, DRC11, DSP, DTNA, DTX1, DUS1L, DUS4L, DUSP1, DUSP22, DUSP26, DUSP29, DUSP4, DUX3, DUX4, DYNC2I2, DYNLT3, DYRK3, DYRK4, DZIP1, E4F1, ECM1, ECSIT, EEPD1, EFTUD2, EGFL8, EIF2B1, EIF3F, EIF3H, EIF3I, EIF3M, EIF4A2, EIF4E3, EIF4H, EIF6, ELFN2, EML4, ENAM, ENDOU, ENPP1, ENTPD2, ENTREP1, EPB41L3, EPB41L4A, EPN2, EPOR, ERAP1, ERH, ERICH6, ERN1, EVX1, EYA3, F2, FADS6, FAF2, FAHD2B, FAM131B, FAM193B, FAM8A1, FBH1, FBXO2, FBXO24, FBXW11, FCN2, FEN1, FERD3L, FERMT2, FFAR1, FGF22, FGF3, FGF4, FGFRL1, FHL1, FIGLA, FIGN, FJX1, FKBP5, FLAD1, FLT3LG, FMO5, FMOD, FN3KRP, FNBP1L, FOLR3, FOXA1, FOXA2, FOXC1, FOXE3, FOXM1, FOXN1, FOXN3, FOXP3, FRAT2, FRK, FRMD5, FXR1, GABRG2, GAGE1, GAL, GALK2, GALNS, GAPVD1, GAREM1, GARIN2, GAS1, GAS7, GATA4, GATAD2B, GATD1, GBP3, GBX2, GCM1, GCOM1, GDPD5, GGCT, GJA3, GJA4, GJD4, GLI4, GMCL2, GNA11, GNGT2, GNMT, GNRH1, GPC1, GPR142, GPR150, GPR37, GPR37L1, GPR78, GPSM1, GRAP, GRB10, GRK1, GRK6, GRPEL1, GRSF1, GRTP1, GSE1, GTF3C2, GTF3C4, GTF3C5, GTSF1, GUCA2A, H1-10, H2AC1, H4C1, H4C13, H4C3, H4C7, H6PD, HACL2, HAMP, HAND2, HARS2, HBP1, HBQ1, HBZ, HCFC2, HCLS1, HDGFL1, HEPACAM2, HERC3, HES2, HEYL, HFM1, HHAT, HIC1, HIP1, HIPK1, HIPK4, HLA-DMB, HLA-DPA1, HLA-DRB4, HM13, HNRNPA0, HNRNPUL1, HOXA9, HOXB2, HOXB9, HOXC12, HOXD11, HOXD9, HPCA, HR, HS3ST3A1, HS3ST3B1, HSD17B3, HSD3B1, HSFX1, HSPA8, HTR3D, HTRA3, HTT, HUNK, HYAL3, IDS, IDUA, IFFO1, IFT172, IFT22, IFT27, IL17RD, IL18R1, IL9, ILF3, INHBA, INO80C, INSL3, INSM1, IPO7, IPO8, IQCF1, IQGAP1, IRX4, ISL2, ISM2, ITGA8, ITGAL, IVD, JADE1, JAG2, JDP2, JPH4, JUND, KANK2, KCNA3, KCND1, KCNJ14, KCNK3, KCTD16, KCTD4, KCTD6, KDM1A, KDM3B, KGD4, KHDRBS1, KIAA0232, KIAA1549, KIF11, KIF3B, KISS1R, KLF16, KLF2, KLF7, KLHL12, KLHL25, KLHL4, KLK9, KREMEN2, KRT14, KRT16, KRT18, KRT28, KRT37, KRT5, KRT73, KRT81, KRT83, KRTAP10-1, LAMB2, LAMB3, LAMB4, LAT, LBX1, LCP2, LDB2, LDHD, LDLRAP1, LENEP, LETM1, LGSN, LHX1, LIAS, LILRA1, LILRA2, LILRB3, LIN28A, LITAF, LMO3, LMO4, LRFN2, LRRC34, LSS, LTC4S, LTF, LTK, LY6G5C, MAFA, MAP2K6, MAP4K2, MARCHF2, MAS1, MASP1, MAST1, MCM5, MCM8, MCUR1, MEFV, MESP1, MET, METRN, MEX3D, MFGE8, MFNG, MGAT1, MICAL2, MICALL2, MICU2, MIXL1, MLXIP, MLYCD, MMP11, MND1, MOXD1, MPHOSPH9, MPND, MRAP2, MRPL11, MRPL22, MRPL23, MRPL39, MRPL51, MRPL9, MRPS18A, MRPS25, MRPS31, MRPS5, MRPS6, MRPS9, MSI1, MSRB1, MT1X, MTF1, MTHFS, MTNR1A, MTOR, MUCL1, MXD3, MYBPHL, MYL6, MYLK3, MYPN, NAA20, NAP1L1, NARS1, NASP, NAV2, NCAN, NDFIP1, NDN, NDUFA13, NDUFB4, NECAB2, NEIL2, NEUROD2, NEUROG3, NFATC1, NFIA, NFKBIE, NID1, NINJ2, NKX6-1, NKX6-2, NKX6-3, NMI, NMS, NOC4L, NOTCH3, NOVA1, NOXO1, NPHS1, NPTX1, NPY2R, NR1D1, NR4A3, NRTN, NSD2, NSDHL, NTNG2, NUB1, NUDT13, NUDT3, NUDT5, NUDT8, NUF2, NUMA1, NUP205, ODAM, OLIG2, OMP, OPRK1, OR1G1, OR2G3, OR2J2, OR2T1, OR5T3, OR9Q2, ORM1, OTX1, OVOL1, P2RX3, P2RY11, P4HB, PAGE1, PAH, PANK3, PAPOLA, PAQR7, PARP14, PAX5, PBX1, PCDHA13, PCDHA4, PDCL2, PDE1A, PDE6G, PDGFC, PDS5B, PDX1, PECAM1, PEX10, PEX5L, PEX7, PF4, PHB1, PHC3, PHGDH, PHOSPHO1, PI4KB, PILRB, PIM3, PIP4P2, PITPNM3, PLA1A, PLEKHG3, PLIN2, PLP2, PLSCR2, PLVAP, PMS1, PNKD, PNO1, PNPLA6, POMGNT1, POT1, POTEG, POU3F3, POU4F3, PPM1D, PPP1CC, PPP1R12B, PPP1R16A, PPP1R3D, PPP6R1, PRAMEF2, PRDM16, PRDX2, PRG2, PRICKLE3, PRIM2, PRKCD, PRKCG, PRKCZ, PRKD2, PROC, PRPS1, PRR5L, PRSS12, PRSS22, PSAP, PSMB6, PSMB9, PSMC2, PSMD9, PTCD3, PTGER1, PTK2, PTK2B, PTPN13, PTPRK, PUM3, PURA, PYDC1, PYGO1, RAB11B, RAB1A, RAB25, RAB40C, RAD23B, RAMP1, RASA2, RASAL1, RASGRP2, RASGRP4, RASL10A, RB1CC1, RBMY1B, RBP1, RCAN3, RCOR1, RCOR2, RD3, RDH8, REEP5, RELB, REM2, RFK, RFTN1, RFXANK, RFXAP, RGS14, RGS16, RGS7BP, RHBDD3, RHBDF2, RIOK3, RIPK3, RIPK4, RNF181, RNF213, RNPEP, RNPEPL1, RORA, RP1L1, RPL27A, RPP25, RPS21, RPS27A, RPS28, RPS3, RPS6, RPS7, RPUSD1, RRAS2, RREB1, RS1, RSBN1L, RSF1, RSPH14, RSRC2, RTN2, RUNX3, RUSC2, RXFP1, RXFP4, RXRA, RYBP, S1PR2, S1PR4, SAMD1, SCAPER, SCGN, SCN1B, SCRIB, SDCBP2, SDS, SEC14L4, SELE, SEMA4B, SERPINA10, SERPINE2, SETD4, SF3A1, SH3BP4, SH3PXD2B, SHH, SIAH1, SIAH3, SIGLEC12, SIGLEC5, SIRPB1, SIRT4, SIRT6, SKAP1, SKAP2, SKOR1, SLA2, SLC16A5, SLC17A4, SLC18A1, SLC1A7, SLC22A17, SLC25A20, SLC25A22, SLC25A29, SLC25A32, SLC25A6, SLC26A6, SLC2A4RG, SLC2A6, SLC2A7, SLC35E1, SLC38A12, SLC43A3, SLC4A3, SLC50A1, SLC6A7, SLC7A14, SLC9A1, SLC9A2, SLC9A3, SLITRK6, SMAD5, SMG1, SMUG1, SNRNP27, SNX17, SNX5, SOCS6, SOD3, SORD, SOX10, SOX14, SOX8, SPAG5, SPATA21, SPATA4, SPATS1, SPECC1L, SPHK2, SPON1, SRI, SRM, SRP72, SRRM2, SRSF10, SSBP1, SSTR1, ST6GAL1, STC2, STEAP1, STK11, STK25, STOM, STRA6, STT3A, STX1A, STX1B, STYXL1, SUB1, SUGT1, SV2C, SYK, SYT3, SYTL1, TAAR6, TAB1, TACR3, TAF4B, TALDO1, TANC1, TAPBP, TAS2R16, TAS2R45, TAS2R7, TBC1D13, TBCA, TBCC, TBPL2, TBX3, TBX5, TBXA2R, TBXAS1, TCAP, TCEA3, TCERG1L, TCF7, TCN2, TCP11L1, TENT4B, TES, TESK2, TFAP2C, TFCP2L1, TGFB1, TGFBR2, THAP12, THPO, TIAL1, TINCR, TK1, TKTL1, TLL2, TLR8, TMC4, TMEM120A, TMEM14C, TMEM158, TMEM38A, TMEM51, TMEM63B, TMEM9, TMOD4, TMX2, TNFAIP8, TNFRSF12A, TNFRSF8, TNNI3, TOMM70, TPM2, TPSD1, TRABD, TRAF2, TRAF7, TREML4, TRIM14, TRIM26, TRIM35, TRIM41, TRIM42, TRPM2, TRPV3, TSC22D4, TSFM, TSKU, TSNARE1, TSPAN15, TSPAN7, TTC12, TTPAL, TTYH3, TUBA1C, TUBA3C, TUBA3D, TUT1, TXNDC9, TXNIP, TYMS, UAP1L1, UBA1, UBB, UBE2D4, UBE2H, UBE4B, UBFD1, UBR5, UCHL5, UCN, UHRF1, ULK4, UNCX, UPB1, UQCR11, UQCRH, USP3, UTP15, UTP20, UTS2R, VAV3, VAX1, VENTX, VGLL4, VN1R3, VPREB1, VPS35, VSIG10, VSX1, VSX2, VWA2, WBP2, WDR13, WDR17, WDR18, WDR27, WDR45B, WDR74, WDR86, WFIKKN2, WNT5B, XAGE3, XIRP1, XKR9, YBX3, YEATS4, YY1AP1, ZBTB16, ZBTB46, ZBTB7B, ZBTB8A, ZC3H11A, ZCCHC24, ZDHHC14, ZFAND6, ZFP36, ZFP41, ZFP69, ZFYVE16, ZFYVE28, ZIC2, ZMYND19, ZNF165, ZNF177, ZNF182, ZNF254, ZNF275, ZNF296, ZNF311, ZNF341, ZNF354A, ZNF397, ZNF433, ZNF461, ZNF485, ZNF491, ZNF497, ZNF530, ZNF57, ZNF576, ZNF652, ZNF677, ZNF700, ZNF710, ZNF713, ZNF75D, ZNF768, ZNF784, ZPLD1, ZSCAN10, ZSWIM1, ZW10, ZXDC, ZZEF1

Column: msb201354-s10.xlsx-Common_to_both_profiles-Unnamed_1
Caption: Supplementary Table 9
Genes (16): BEGAIN, CHRM1, COPB1, ERH, FFAR1, GRK1, GTF3C4, HES2, LBX1, LTK, MUCL1, NUDT8, RFTN1, SPON1, UTS2R, ZNF296
